Paper: PMC9492672 (part 10 of 35)
Gene lists read by software from the paper's tables and supplementary files (Rummagene). Names were converted to human gene symbols, whatever the organism studied; row order is not kept.

Column: 41467_2022_33140_MOESM5_ESM.xlsx-322320_3_data_set_6842449_rh6lh-OLI_Knn_m3
Caption: segregation, we identified pathways that are differentially weighted in each microglia subtype using gene module**2**  Supplementary Data 2
Genes (839): ABCB10, ABCB8, ABHD10, ACAA2, ACACB, ACAD9, ACADVL, ACBD5, ACIN1, ADAM17, ADCK2, ADH5, ADPRM, AEBP2, AFG2B, AKT1, AKTIP, ALG8, ALKBH6, ANGEL2, ANKFY1, ANKRD16, ANKRD27, ANKRD52, ANP32B, ANXA5, AP4M1, AP4S1, APH1B, APIP, APTX, ARCN1, ARFGAP3, ARFGEF2, ARFRP1, ARGLU1, ARID4A, ARMC10, ARMCX1, ASAP3, ASB7, ASCC2, ASXL1, ATAD3A, ATG16L1, ATL3, ATP4A, ATP6V0D2, ATP6V1E1, ATPSCKMT, ATXN2L, AXIN1, AZI2, BCCIP, BCLAF3, BLM, BLTP2, BMP2K, BRAT1, BRD1, BTN2A1, BUD13, C4BPA, C4orf33, C5orf22, C6orf89, CAD, CALCOCO2, CAP1, CAPZA1, CARS2, CASP2, CASP6, CAST, CBLL1, CBX5, CCDC134, CCDC50, CCDC61, CCDC93, CCNC, CCNE1, CCNK, CCNT1, CCNT2, CCT4, CD164, CDC16, CDC37, CDK10, CDK12, CDK5RAP1, CDS2, CENPI, CEP152, CEP43, CFAP210, CHD9, CHFR, CHORDC1, CHTOP, CHUK, CHURC1, CIAO3, CISD2, CIZ1, CLCN7, CLDND1, CLEC6A, CLOCK, CLPB, CMTR1, CNEP1R1, CNOT10, CNOT11, CNP, CNST, COG7, COPS2, COPS3, COQ3, COX15, CPNE3, CPSF3, CPT1B, CRAMP1, CREB1, CREBZF, CRNKL1, CRTC2, CRYZL1, CSNK1G1, CTC1, CTDSPL2, CTNNBL1, CTPS1, CUTC, CYTH3, DAP3, DARS1, DCP1A, DCP2, DCTN5, DDX17, DDX50, DDX6, DFFB, DGKQ, DHDDS, DHRS7B, DHX29, DHX57, DIDO1, DIP2A, DIS3L, DLAT, DLST, DMWD, DNAAF10, DNAJA3, DNAJB12, DNAJB2, DNAJC17, DNAJC25, DNAJC3, DNAJC7, DNM1L, DNTTIP2, DPH1, DRAM2, DRC4, DRC8, DRG2, DSCAM, DTWD1, DUSP11, DUSP19, DVL2, DYNC1H1, DYNC1LI2, EARS2, ECD, EDRF1, EEF1AKMT2, EFS, EFTUD2, EIF2A, EIF2AK3, EIF2AK4, EIF3A, EIF3I, EIF4B, ELAVL1, ELMO2, ELP6, ENDOD1, ENDOV, ENGASE, EPC1, ERG28, ERGIC2, ERI2, ERMN, ESCO2, ESF1, ETF1, ETFDH, ETNK1, EXOC3, EXOG, EXOSC1, EXOSC5, EXOSC8, FAABTP, FAF2, FAM120A, FAM168B, FANCA, FANCC, FASTKD1, FASTKD2, FBH1, FBXL5, FBXO22, FBXO9, FCF1, FCHSD1, FGFR1OP2, FHIP2A, FHIP2B, FITM2, FKBP9, FNBP4, FNDC3B, FNTA, FOXRED1, FPGS, FRMD4A, FSD1, FUS, FXR1, FYTTD1, G3BP1, GCDH, GCN1, GEMIN2, GEN1, GFPT1, GIT1, GJB1, GLI2, GLYR1, GMIP, GNAI3, GNE, GNG7, GOLGB1, GPATCH2L, GPATCH4, GPN1, GPR108, GRHPR, GRIN3B, GSPT1, GTF2H1, GTSE1, HADHA, HAT1, HAUS3, HDAC3, HDHD2, HEATR3, HEMK2, HERPUD1, HEXD, HIBCH, HIRA, HIRIP3, HMGCL, HNRNPA2B1, HNRNPA3, HNRNPR, HNRNPU, HP1BP3, HPS4, HSCB, HSPA4, HSPA5, HTT, HVCN1, IARS2, IDE, IER2, IFNAR1, IFT122, IFT38, IFT56, IFT81, IGHMBP2, IL10RA, IL17RA, IL2, ILF3, ILK, ILKAP, INTS8, INTS9, IPO9, IQCC, IQCE, IRS2, ITGB3BP, JKAMP, KAT7, KATNA1, KATNBL1, KCNJ2, KCTD20, KIAA0232, KIAA1191, KIF11, KIF17, KIF1A, KIF20B, KIF3A, KIF3B, KIFBP, KIN, KLF13, KLF3, KLHDC1, KLHDC2, KMT5B, LAMP1, LEO1, LEPROT, LETM1, LHFPL6, LIAS, LIG3, LINS1, LIPT1, LNX1, LSG1, LSM14A, LTA4H, LTAP1, LYRM2, LZTR1, MAX, MCEE, MCOLN1, MECR, MED11, MED15, MED22, METAP1D, METTL8, MIB1, MIER3, MIF4GD, MISO1, MKNK1, MLLT11, MMAA, MMACHC, MMS19, MNS1, MOB4, MORC3, MPHOSPH8, MPHOSPH9, MPRIP, MRNIP, MRPL45, MRPS31, MRS2, MRTO4, MSH6, MSRA, MTCH2, MTF1, MTF2, MTFMT, MTMR4, MTMR9, MTRF1, MTRR, MUTYH, MYBBP1A, MYNN, MYO1F, NADK, NAE1, NAPB, NAPG, NBR1, NCOR1, NDFIP1, NDUFA10, NDUFS1, NEDD9, NELFCD, NEMF, NFATC2IP, NFE2L2, NFKBIL1, NHEJ1, NHLRC2, NIBAN1, NIN, NIPA2, NIPSNAP3A, NISCH, NKAPD1, NKIRAS1, NMT1, NOL7, NOM1, NOP53, NOP58, NOS1AP, NPHP4, NR2C1, NRBP1, NRBP2, NRDC, NSMCE4A, NUCB1, NUDT6, NUFIP2, NUMA1, NUP160, NUP85, ODF2, ODR4, ORC3, OSGEP, OSTF1, OSTM1, P2RY13, P3H4, P4HA1, P4HB, PACC1, PAICS, PAK2, PAN2, PAPSS1, PARP4, PAXBP1, PDIA4, PDK2, PDK3, PDPR, PER3, PEX10, PEX13, PEX26, PEX6, PGAP3, PGK1, PGS1, PHAF1, PHF2, PHKG2, PHTF1, PHYKPL, PIAS1, PIGA, PIGL, PITPNA, PITPNB, PKN1, PLA2G12A, PLAA, PLAGL2, PLCG1, PLCZ1, PLEKHM2, PLOD3, PLPP4, PM20D1, PMM1, PMPCA, PNN, PNPLA8, POC5, POFUT1, POGLUT2, POLDIP2, POLDIP3, POLG2, POLR1B, POLR3F, PPA2, PPIB, PPID, PPIL2, PPIL4, PPIP5K1, PPM1N, PPP2R2D, PRDM14, PRDX3, PREPL, PRKDC, PRKRA, PRMT9, PRP4K, PRPF6, PRPSAP1, PRR3, PRXL2C, PSAP, PSMA6, PSMD11, PSMD5, PSMF1, PSMG1, PSMG2, PTCD3, PTGES3, PTPN21, PUM3, PXN, PYGB, PYROXD1, QSOX1, RAB1A, RAB4A, RAB7B, RAB8B, RABL3, RAD9B, RARS1, RBL1, RBM17, RBM23, RBM33, RBM34, RBM39, RBM45, RBMX2, RBX1, RECK, REXO2, RFK, RHOU, RIOK3, RMDN1, RMND5B, RNF10, RNF114, RNF14, RNF149, RNF169, RNF214, RNF4, RNF5, RNFT1, RNPC3, RNPEPL1, RPAIN, RPP30, RPS2, RPS6KB1, RRAGB, RRP1B, RRP8, RSBN1L, RSRP1, RTKN, RUBCN, RUFY2, RUVBL2, RWDD1, RWDD2B, RWDD4, SAMHD1, SAR1B, SARM1, SART3, SAXO6, SBNO1, SCCPDH, SCLY, SEC22A, SEC24A, SEC24B, SEC61A1, SEC63, SELENON, SERINC3, SERPINI1, SETD1A, SETD3, SETMAR, SF3B3, SFPQ, SFR1, SFT2D1, SFXN4, SGO1, SGPL1, SH2B3, SH3BP5L, SHLD2, SIRT3, SIRT7, SKA2, SLC1A4, SLC25A37, SLC30A5, SLC35A1, SLC35B3, SLC38A12, SLC48A1, SLC4A1AP, SLC7A6OS, SLC9D1, SLTM, SMARCB1, SMC1A, SMC6, SMG1, SMG5, SMG6, SNAPC3, SNW1, SNX2, SPAG1, SPESP1, SPNS1, SPRTN, SRRM1, SRRM2, SRSF10, SRSF4, SRSF5, SRSF7, SSH1, SSH3, ST3GAL2, ST7L, ST8SIA5, STAT1, STAT2, STK11IP, STK24, STK4, STK40, STMN4, STT3A, STX7, STYX, SUMO1, SUPT16H, SURF4, SUZ12, SYAP1, SYNJ1, SYNM, SYNRG, TADA1, TAF15, TAF1D, TAF4, TAF7L, TAF8, TAX1BP1, TBC1D13, TBC1D9B, TBP, TBPL1, TCHP, TCP11L1, TCTN1, TDG, TDP2, TENT4B, TEX22, TFAM, TFB2M, TGS1, THEM4, THRAP3, TIGAR, TIMELESS, TIMM23, TIMM44, TLN1, TM4SF18, TM7SF3, TM9SF4, TMCO6, TMED2, TMED5, TMEM106C, TMEM131, TMEM14A, TMEM181, TMEM222, TMEM237, TMEM243, TMEM33, TMEM68, TMEM80, TMOD3, TMX1, TNFRSF11A, TNIP2, TOMM40, TOP3A, TP53BP1, TP53RK, TPMT, TPR, TPST1, TRAFD1, TRAPPC13, TRIM14, TRIM41, TRIM44, TRIM59, TRMO, TRMT11, TRPM1, TRRAP, TSC22D4, TSPAN3, TTC19, TTC31, TTC5, TUBGCP4, TUT4, TXNDC9, TXNL1, TXNRD3, TYW3, TYW5, UBA2, UBA3, UBA5, UBE2B, UBE4A, UBLCP1, UEVLD, UFD1, UFSP2, UNC5C, UPF1, UPF3A, UQCC1, URM1, USP16, USP28, USP3, UTP18, UVSSA, VAMP3, VAPB, VDAC2, VEZF1, VEZT, VGLL4, VHL, VIPAS39, VIRMA, VPS26A, VPS26B, WAPL, WARS1, WDFY1, WDHD1, WDR37, WDR44, WDR5B, WHAMM, WSB1, XPNPEP3, XYLB, YIPF5, ZBTB24, ZBTB41, ZC3H13, ZC3H3, ZC3HC1, ZCCHC14, ZCCHC8, ZDHHC5, ZDHHC8, ZFP28, ZFP69B, ZFYVE26, ZNF14, ZNF140, ZNF16, ZNF160, ZNF180, ZNF184, ZNF2, ZNF22, ZNF221, ZNF224, ZNF24, ZNF254, ZNF273, ZNF304, ZNF354B, ZNF354C, ZNF416, ZNF426, ZNF43, ZNF445, ZNF460, ZNF461, ZNF502, ZNF564, ZNF569, ZNF570, ZNF606, ZNF624, ZNF652, ZNF654, ZNF692, ZNF76, ZNF766, ZNF786, ZNF790, ZNF805, ZNF862, ZNF891, ZNFX1, ZNHIT6, ZRANB2, ZSCAN26, ZSWIM8, ZUP1

Column: 41467_2022_33140_MOESM5_ESM.xlsx-322320_3_data_set_6842449_rh6lh-OLI_Knn_m4
Caption: segregation, we identified pathways that are differentially weighted in each microglia subtype using gene module**2**  Supplementary Data 2
Genes (873): AAAS, AACS, ABAT, ABCA3, ABCC5, ABHD5, ABHD6, ABL1, ABL2, ABLIM2, ACACA, ACAD10, ACAP3, ACAT2, ACLY, ACO1, ACOX3, ACP4, ACSS1, ACSS2, ACTN4, ADAP1, ADCK1, ADCY5, ADCY9, ADGRL1, ADORA2B, AFDN, AGAP1, AGBL2, AGO1, AGO2, AHCY, AIF1L, AIFM1, AKAP8, AKAP8L, ALDH2, ALDH6A1, AMBRA1, AMFR, AMN1, ANAPC2, ANKRA2, ANKRD11, ANKRD23, ANKRD24, ANKRD31, ANKS3, ANP32A, ANXA4, AP3D1, APBB1, ARAP1, ARHGAP1, ARHGAP17, ARHGAP6, ARHGEF10, ARHGEF37, ARMC3, ARMC9, ARMH3, ARNT, ARRB1, ASH1L, ASH2L, ASMTL, ASPSCR1, ATF1, ATG13, ATP11A, ATP2A1, ATP6V1C2, ATP9A, ATXN1, ATXN10, ATXN2, ATXN7L1, AVP, B3GALNT2, B3GAT1, B4GALNT1, B4GALT5, BAHCC1, BAZ2A, BBOF1, BCL2L1, BCL2L13, BCL7B, BCL7C, BDH1, BDH2, BEST1, BICD2, BICRA, BICRAL, BLTP3A, BMF, BOK, BPTF, BRD8, BTBD6, C15orf40, C19orf12, C21orf91, C3orf62, CA2, CALD1, CALR3, CAMSAP1, CAMTA2, CAPN15, CARM1, CASP9, CASTOR2, CATSPER2, CATSPERG, CBFA2T2, CBX7, CCAR1, CCDC179, CCDC192, CCDC66, CCDC73, CCDC81, CD46, CDC42BPB, CDH1, CDH10, CDK19, CDK2AP1, CEP104, CEP131, CEP164, CEP95, CEP97, CERS4, CFAP141, CFDP1, CHD1L, CHD8, CHLSN, CHP1, CHRFAM7A, CHRNB3, CHST8, CIAO2A, CIAPIN1, CLASRP, CLCN6, CLDN15, CLEC16A, CLIP2, CLP1, CLTCL1, CNNM2, CNOT12, COPS4, COQ5, COQ8B, CORO2A, CPNE2, CPQ, CRCP, CREBBP, CREBRF, CREM, CRK, CRLF3, CROCC, CRTC1, CRY2, CSAD, CSMD2, CSTPP1, CTBP2, CTCF, CTDSP2, CTIF, CTNS, CTPS2, CTSV, CUL4A, CUL9, CUX1, CXCL17, CYB5B, CYBRD1, CYP20A1, CYP27A1, CYP2B6, CYP46A1, CYP51A1, DACT3, DAZAP1, DBR1, DCAF1, DCAF11, DCAF12, DCDC2, DENND2B, DESI1, DGCR2, DGKH, DGKZ, DGLUCY, DHCR7, DHTKD1, DHX30, DHX32, DIP2B, DIP2C, DLG5, DMPK, DNMBP, DOT1L, DPF3, DPY30, DYNLT2, EBPL, ECE1, ECHDC1, EDC3, EEF2K, EFCAB14, EHMT1, EIF2AK2, EIF4H, ELAVL3, ELF2, ENOSF1, EPN2, EPS15L1, ERBB3, ERI3, EVA1C, EVI5L, EVL, EXD3, EXO1, EXOC7, EZH1, FA2H, FADS1, FAM120C, FAM131C, FAM186A, FAM193A, FAM20B, FAM227A, FAM53B, FARP2, FAXDC2, FBXL18, FBXL20, FBXO10, FBXO28, FBXO42, FBXW4, FCHO1, FCSK, FDFT1, FKBP14, FLCN, FLYWCH1, FNIP2, FOXK1, FOXK2, FOXO1, FRMD3, FUCA2, FXN, FXR2, GALK2, GALNS, GALNT6, GAREM2, GARRE1, GATAD2B, GBF1, GGA1, GIGYF1, GINS1, GIT2, GLTP, GMEB1, GMPR, GNA13, GNL3L, GNPTAB, GNPTG, GOLM2, GON4L, GPATCH1, GPBP1L1, GPKOW, GPSM1, GRID2IP, GRK4, GTF2I, GTF3C1, HADHB, HAPLN2, HAUS5, HDAC1, HDAC5, HDAC6, HDAC7, HDC, HECTD4, HERC2, HERC6, HGSNAT, HIP1, HLCS, HMGCR, HMGCS1, HNRNPM, HPS1, HS1BP3, HS3ST6, HSD17B7, HSPA1L, HYI, HYKK, IDI1, IFIT1, IFT140, IFT52, IGF2R, IL17RD, IL19, INPP5B, INSIG1, INSR, INTS1, INTS3, INTS4, IP6K1, IRF2, ITPK1, ITSN1, JADE2, JAKMIP3, JMY, JUP, KATNIP, KCNK1, KCTD13, KDM2A, KDM2B, KDM3B, KDM4A, KDM4B, KIAA0930, KIF1B, KIF21B, KIF3C, KIZ, KLHDC10, KLHL22, KLHL27, KLHL36, KLK6, KLRG2, KMT2E, KPNA6, KSR1, LARP1, LARS2, LAS1L, LDLR, LDLRAD4, LENG8, LETM2, LIG1, LPCAT3, LPP, LRRC71, LRRD1, LRRIQ3, LRSAM1, LSM12, LSS, LTBP3, LUC7L, LURAP1, LYRM7, LYST, MACROD1, MAD1L1, MAGI1, MAJIN, MAML1, MAN2A2, MAP2K7, MAP3K11, MAP3K3, MAP4K2, MAPK1, MAPKAPK3, MAPKBP1, MAPT, MARK2, MARK3, MARK4, MAST3, MAU2, MBP, MBTD1, MCCC1, MCM3AP, MED1, MED16, MEGF10, METTL16, METTL6, MEX3D, MFAP3L, MFSD11, MICAL3, MICU1, MIGA1, MINK1, MLXIP, MROH1, MRPL48, MSMO1, MTA1, MTBP, MTMR12, MTO1, MTOR, MTSS1, MUC13, MVD, MVK, MXD1, MYH11, MYH14, MYH7B, MYL5, MYO18A, MYO19, MYO1C, MYO9A, MYO9B, MYRF, MZF1, N4BP1, N4BP2L1, NAA60, NAT10, NAV1, NCAPD2, NCKAP5L, NCOA3, NDE1, NDRG1, NDUFB10, NDUFS2, NECAP2, NECTIN1, NEK6, NEK9, NELFB, NF2, NFIC, NFIX, NINJ2, NIPAL3, NLN, NPC1, NPC1L1, NPHS2, NPLOC4, NPR2, NPRL3, NSD1, NSUN4, NUB1, NUDCD3, NUP155, NVL, OCA2, OGDH, OLFML2A, OMD, OPA3, OSBPL2, OTUD7A, P2RX4, P2RX7, PACS2, PADI2, PAFAH1B1, PANK2, PANK3, PANK4, PATL1, PBLD, PBRM1, PCCB, PCDH1, PCNX3, PCSK7, PCYOX1L, PDE6D, PDPK1, PEDS1, PEPD, PEX14, PEX16, PFDN1, PGAP2, PGD, PHACTR4, PHF12, PHF21B, PHF8, PHKA2, PI4K2A, PI4KA, PI4KB, PIGB, PIGU, PIK3IP1, PIP5K1A, PITRM1, PKNOX1, PLA2G6, PLAAT3, PLBD2, PLD3, PLD4, PLEKHG3, PLEKHH1, PLEKHM3, PM20D2, PMCH, PNO1, PNPLA6, POGZ, POLR1A, POLR1E, POLR2F, POU6F1, PPARA, PPCDC, PPFIBP2, PPM1D, PPP1R10, PPP1R37, PPP2R5C, PPP6R2, PRDM4, PRKAR1B, PRKAR2A, PRKCI, PRKRIP1, PRMT2, PRPF40B, PRR12, PRR14L, PRRC2B, PSKH1, PSMC2, PTPA, PTPN11, PTPRE, PTPRF, PTPRS, PWWP2A, PYROXD2, QRICH1, QTGAL, QTRT1, R3HDM2, RAB11FIP3, RAB11FIP4, RAB40B, RAB40C, RAB7A, RABGAP1L, RABL6, RAD51D, RAD54L2, RALGPS1, RAMP1, RANBP10, RASGRP3, RBCK1, RBM14, RBM19, RBM5, RBM6, RC3H1, RCAN3, RCBTB1, RCC1L, REEP1, RGS6, RHBDD3, RILPL1, RNF115, RNF144A, RNF213, RNF216, RNF24, RNFT2, RNPEP, RPAP1, RPRD2, RPS6KA1, RPS6KA5, RPTOR, RTF2, RUFY1, RUSC2, RYR1, S100PBP, SAFB, SAP130, SAXO5, SCAI, SCAMP2, SCARF1, SCD, SCIMP, SCRN1, SDHC, SEC16A, SFI1, SFMBT2, SFSWAP, SFXN5, SGSM3, SGTB, SH3GL1, SH3PXD2A, SH3PXD2B, SHE, SHROOM2, SIAH1, SIAH3, SIK2, SIN3A, SIPA1L3, SIRT1, SKI, SLA2, SLC12A9, SLC16A8, SLC17A5, SLC20A2, SLC25A16, SLC25A17, SLC25A23, SLC25A42, SLC25A44, SLC26A11, SLC26A6, SLC27A1, SLC27A4, SLC2A10, SLC31A2, SLC38A10, SLC39A9, SLC43A2, SLC44A2, SLC51A, SLC68A1, SLC6A12, SMAD9, SMARCA4, SMARCC2, SMYD4, SNRNP70, SNTB2, SNX15, SNX29, SNX9, SOCS7, SORBS3, SORT1, SOS2, SPACA6, SPATS1, SPEN, SPG21, SPG7, SPOCK2, SPTSSA, SQLE, SREBF1, SREBF2, SRL, SS18L1, SSBP4, SSPN, SSU72, ST14, ST3GAL3, STARD3, STARD4, STARD7, STAT5B, STIL, STK3, STK35, STRADA, STX18, STX5, STX8, STXBP5L, SUGP2, SUV39H2, SZRD1, SZT2, TACC1, TADA2A, TAF6L, TAFA5, TANGO2, TANGO6, TAOK1, TARS3, TBC1D14, TBC1D16, TBC1D17, TBC1D22A, TBCD, TCF20, TCFL5, TEAD1, TECPR1, TECPR2, TET3, TFAP4, TFCP2, TFDP1, TFEB, TLN2, TMBIM1, TMC6, TMC7, TMCC2, TMCO4, TMEM120B, TMEM192, TMEM210, TMEM38A, TMEM41B, TMEM94, TMPRSS9, TNK2, TNPO2, TNRC18, TNRC6B, TNRC6C, TNS2, TOM1L2, TOP1, TOP3B, TP53AIP1, TRAPPC12, TRAPPC2L, TRIM27, TRIM35, TRIM4, TRIP4, TRPC4AP, TRPV1, TSC1, TSC2, TSLIG1, TSNARE1, TSTD3P, TTLL4, TUBD1, TUBGCP5, TXLNG, U2AF2, UBAP2, UBE2D4, UBE2E1, UBE2L3, UBE2O, UBE2R2, UBE4B, UBIAD1, UBTD2, UBXN7, UBXN8, UGT2A1, UNC45A, UNK, UPF3B, URB2, URGCP, UROS, USP13, USP2, USP4, VAC14, VASH2, VMAC, VPS13D, VPS35L, VPS51, VPS53, VPS9D1, VRK3, WBP1L, WDTC1, WIPI1, WIPI2, WSCD1, WWP2, XPC, XRCC2, XXYLT1, YWHAE, ZBTB16, ZBTB17, ZC3H18, ZC3H4, ZC3H7B, ZCRB1, ZDHHC7, ZDHHC9, ZER1, ZFAT, ZFP69, ZFP90, ZFYVE1, ZFYVE9, ZKSCAN1, ZMYND8, ZNF133, ZNF157, ZNF189, ZNF215, ZNF234, ZNF251, ZNF268, ZNF274, ZNF282, ZNF285, ZNF331, ZNF341, ZNF346, ZNF382, ZNF398, ZNF446, ZNF517, ZNF529, ZNF540, ZNF605, ZNF609, ZNF7, ZNF704, ZNF713, ZNF74, ZNF746, ZNF75A, ZNF789, ZNF823, ZRANB1, ZSCAN2, ZSWIM5, ZYG11B, ZZEF1

Column: 41467_2022_33140_MOESM5_ESM.xlsx-322320_3_data_set_6842449_rh6lh-OLI_Knn_m5
Caption: segregation, we identified pathways that are differentially weighted in each microglia subtype using gene module**2**  Supplementary Data 2
Genes (782): AADACL3, AASDH, ABCC10, ABCC4, ABCC8, ABCD4, ABHD1, ABR, ABTB3, ACER2, ACOX1, ACTN1, ACTN3, ACTR1A, ACVR1, ACVRL1, ADAMTS18, ADAMTS9, ADAMTSL1, ADAT1, ADCK5, ADCY1, ADCY8, ADGRG6, ADNP2, ADPGK, ADSL, AFF2, AGFG2, AGTRAP, AKAP17A, AKAP3, AKIRIN1, AKR1A1, AKT2, ALDH4A1, ALDH5A1, ALKBH1, ALOX5, ALPK2, ANGPTL1, ANKRD65, ANKZF1, ANO6, ANTXR1, ANTXR2, APAF1, APBB1IP, ARHGEF26, ARHGEF28, ARL3, ARL8A, ARMC2, ARSG, ARSI, ART3, AS3MT, ASB13, ASGR2, ASPHD2, ATAT1, ATCAY, ATF6B, ATF7IP2, ATG14, ATG16L2, ATG4A, ATG4B, ATP10A, ATP8B2, AXDND1, AXL, B4GALNT4, B4GALT4, BAK1, BAMBI, BCL2A1, BCL9L, BEST3, BFAR, BNC2, BRD9, BSG, BTN1A1, C11orf24, C1QTNF12, C1QTNF2, C1orf53, C4orf50, C4orf51, C5orf58, C6orf163, CABIN1, CALHM4, CAMK1D, CAPN3, CARD11, CARMIL2, CAVIN1, CBL, CCDC12, CCDC125, CCDC146, CCDC167, CCDC178, CCDC28B, CCDC78, CCL24, CD300LB, CD37, CD38, CD63, CD86, CD96, CDC25C, CDC45, CDH13, CDH6, CDYL2, CEBPZ, CENATAC, CENPK, CEP20, CEP250, CEP41, CEP57L1, CEP76, CFAP119, CHCHD5, CHGA, CHODL, CHRM2, CIMIP4, CLCN5, CLEC4D, CLPX, CMTM4, CMTM5, CNBD1, CNGB1, CNIH4, CNNM3, CNNM4, CNOT6, CNTFR, CNTN6, CNTNAP1, COA8, COL12A1, COL15A1, COL23A1, COL27A1, COL4A1, COPG1, COTL1, COX19, CPNE8, CREB3, CRTAC1, CSK, CSNK2A2, CST3, CST6, CUX2, CWF19L2, CYP2F1, CYP4X1, DAB2IP, DAPK3, DARS2, DAXX, DBF4B, DCAF7, DCLK2, DCTD, DDAH2, DDX31, DDX4, DDX59, DENND10, DEPDC1B, DGCR8, DGKG, DIAPH1, DKC1, DLEC1, DLGAP3, DMRTC2, DNAAF11, DNAH7, DNAI3, DNAJB7, DNAJC11, DNAJC12, DNAJC16, DNAJC8, DNASE1L2, DOK5, DPP9, DPYSL3, DPYSL4, DRGX, DUOXA1, DUS2, DYNC2I2, EAF2, EBAG9, EBF1, EBF2, EBF3, EGR2, EIF2AK1, EIF2S2, EIF3J, ELMOD3, ELP1, EMB, EMP3, ENPP1, ENTPD5, ENTPD6, EPB41L5, EPHX2, ERF, ERGIC3, ERICH1, ESR2, ESYT1, EVA1A, EVC, EVC2, EXOSC10, EXOSC4, EXTL3, F10, F3, FAH, FAM124B, FAM135B, FAM151B, FAM184B, FAM3D, FAT1, FBLN1, FGFBP3, FGFR1, FHAD1, FHOD3, FIBP, FILIP1, FLNB, FMNL1, FMO4, FMOD, FN3KRP, FOSL2, FOXP2, FOXP4, FRMD8, FRRS1L, FSTL4, FXYD1, FZD4, GABPB2, GABRB3, GALNT11, GALNT14, GALNT16, GAN, GANAB, GAPDHS, GATA5, GATAD2A, GATB, GCA, GCK, GCNT4, GEMIN5, GFRAL, GLE1, GLIPR1L1, GLIPR1L2, GMEB2, GMFG, GNB5, GNMT, GNS, GOLGA1, GORASP2, GPALPP1, GPR156, GPR162, GRIP1, GRK5, GSE1, GTF2A2, GTF2H3, GTF3C2, GULP1, GYG2, H6PD, HAGHL, HARBI1, HCCS, HCN3, HDHD5, HELB, HIPK4, HK2, HLA-DQA1, HMGXB4, HOXB8, HPS5, HPSE2, HSD17B4, HSDL1, HSPA12B, HYDIN, IAH1, IDNK, IDUA, IFI6, IGFBP3, IGFBP7, IHO1, IKBKB, IL10RB, IL12B, IL12RB1, IL16, IL23R, INO80D, INSYN1, ISOC2, ITGA3, ITGA6, ITIH5, ITM2A, ITPRID1, JAM2, JUN, KANK2, KCNH2, KCNH8, KCNIP1, KCP, KCTD18, KDM7A, KDSR, KHDRBS1, KIAA1671, KIAA2012, KICS2, KIF1C, KLF17, KLF2, KLHL18, KLHL41, KLRF1, KNG1, KSR2, KYNU, LAMC1, LAYN, LDB1, LEPR, LHFPL3, LIN28B, LMO2, LPCAT4, LPIN2, LRFN2, LRMDA, LRP1, LRP10, LRP2BP, LRP8, LRRC63, LRRC74A, LRTM1, LUC7L3, LURAP1L, LYSMD1, MAMLD1, MAN1B1, MAN2C1, MAP2K3, MAP3K5, MBLAC1, MBTPS2, MDC1, MEGF8, MEIG1, MEIKIN, MEOX1, MERTK, MESD, MFHAS1, MINDY1, MIOS, MITD1, MLF1, MLLT6, MLYCD, MMAB, MMP2, MMP20, MMP28, MOB1B, MORF4L1, MOS, MOV10, MPI, MRAP, MRC2, MRPL2, MRPL52, MRPS5, MRRF, MSH4, MTA2, MTFR1L, MTIF2, MTMR1, MYB, MYO5C, MYOM1, NAB1, NABP1, NAPRT, NDP, NFKBIZ, NFX1, NHERF1, NHS, NIBAN2, NIM1K, NINL, NOD1, NOPCHAP1, NOTCH1, NOTCH2, NOXO1, NPR1, NPSR1, NR0B1, NR2C2AP, NRDE2, NTHL1, NTNG2, NTRK3, NUDT13, NUDT15, NUPR2, NYAP2, OAZ2, OOSP2, OPTN, OR2AG1, OR4K15, OSCP1, OTUD5, OTULIN, OVGP1, P3H2, PA2G4, PALB2, PAPPA, PARP14, PARP16, PARVB, PCGF6, PDE3A, PDE3B, PDE7A, PDGFRA, PDLIM2, PDXDC1, PDZD2, PFKFB4, PGLYRP2, PGM2, PGPEP1, PHF19, PHTF2, PIAS4, PIGBOS1, PIGX, PIK3CD, PIWIL1, PKP2, PLA2R1, PLCXD3, PLD5, PLEKHG4B, PLPP5, PLPPR1, PLS1, PLSCR4, PLXDC2, PLXNB2, PML, PMM2, PNKP, PODXL, POGLUT3, POLD1, POLG, POLH, POLR3A, POP7, POSTN, PPARD, PPARG, PPFIA1, PPIH, PPP1R42, PPP5C, PRDM11, PRDM5, PRELP, PRMT7, PRPH2, PRRG2, PTGES, PTPN7, PTPRG, PTPRM, PTPRN2, QRSL1, RAB27B, RAB35, RAB36, RAB37, RAB3IP, RAD52, RADIL, RARB, RASSF5, RBKS, RBM18, RBMS2, RERG, REXO1, REXO4, RFX2, RGS22, RGSL1, RHBDD2, RHBDF2, RHBDL1, RHBG, RIMKLA, RINT1, RND2, RNF170, RP2, RPS21, RPS6KL1, RRN3, RSPO2, RTN4RL1, RXFP1, SAAL1, SAP30BP, SCAMP4, SCARA5, SCRN2, SCYL1, SDC2, SDHAF3, SEC24D, SEH1L, SELENOT, SEMA3C, SEMA4B, SEMA6C, SENP8, SERHL2, SERPINA4, SERPINF1, SEZ6L, SGMS1, SH3TC1, SHISA6, SHISA8, SIRAL1, SIRAL2, SLC16A9, SLC22A3, SLC24A4, SLC25A20, SLC25A39, SLC25A43, SLC28A1, SLC2A12, SLC2A2, SLC35A2, SLC35A5, SLC35F4, SLC35G1, SLC37A1, SLC38A3, SLC39A14, SLC46A2, SLC46A3, SLC4A11, SLC4A7, SLC5A12, SLC67A2, SLC7A9, SLC8B1, SLIT2, SMARCD1, SMG9, SMPD2, SNRNP48, SNUPN, SNX19, SNX25, SOAT1, SORCS2, SORCS3, SP1, SP140, SP7, SPAG17, SPATA2L, SPATS2, SPEF2, SPI1, SPINT1, SPTLC3, SPTY2D1, SRC, SRD5A1, SRPK3, SRPX, STAMBP, STAP2, STARD5, STK10, STK32A, STK38, STON2, STPG4, STX1B, SULF1, SV2B, SWAP70, SYN3, SYNJ2BP, SYNPO2L, SYTL3, SYTL4, TACR1, TAF13, TAMM41, TARS2, TBC1D1, TBC1D10A, TBC1D2, TBC1D22B, TBCCD1, TCEA3, TCF3, TCF7L1, TCN2, TDRD10, TEK, TEP1, TEX264, TEX9, TG, THAP4, THAP8, THBS3, THSD4, THTPA, TICRR, TIMM13, TINAGL1, TK2, TKFC, TLE3, TM7SF2, TMA16, TMBIM6, TMEM116, TMEM131L, TMEM132D, TMEM143, TMEM164, TMEM170A, TMEM63B, TNC, TOM1, TPM4, TRA2B, TRAM2, TRANK1, TRIM25, TRIOBP, TRMT10A, TRMT2B, TSG101, TSHZ3, TSKS, TSPAN14, TTC36, TTC39A, TULP3, TWF2, TWSG1, TXLNA, TXNIP, TXNL4A, TXNRD2, TYMP, TYSND1, U2SURP, UBE3B, UCKL1, UNC50, UPF2, USH1C, USP20, USP30, USP42, UTP14A, UTP6, VAMP5, VAV2, VCAN, VCF2, VCL, VEGFD, VIL1, VIPR1, VPS16, VPS25, VPS26C, VPS37D, VSIG10, VWA5B2, WDR3, WDR46, WDR5, WDR76, WDR93, WIPF2, WWC2, WWC3, XAGE3, XKR6, XRCC1, YARS1, YIPF1, YJU2, ZAP70, ZBTB46, ZCCHC17, ZCWPW2, ZDHHC4, ZFP36L1, ZFPL1, ZFYVE21, ZGRF1, ZKSCAN5, ZNF155, ZNF256, ZNF311, ZNF335, ZNF410, ZNF444, ZNF496, ZNF575, ZNF618, ZNF625, ZNF81, ZNHIT2, ZSCAN1

Column: 41467_2022_33140_MOESM5_ESM.xlsx-322320_3_data_set_6842449_rh6lh-OLI_Knn_m6
Caption: segregation, we identified pathways that are differentially weighted in each microglia subtype using gene module**2**  Supplementary Data 2
Genes (755): AARS1, ABCA1, ABHD17C, ABHD8, ACHE, ACSL4, ACTN2, ACTR2, ADAMTS3, ADARB1, ADCY3, ADCYAP1, ADNP, ADRA1A, ADSS2, AGAP2, AGAP3, AGL, AIP, AKAP11, AKAP12, ALOX15, AMPH, ANK1, ANKRD29, ANKRD46, ANKRD9, ANO3, ANTKMT, AP1S2, AP2B1, AP3M2, APC2, APLP2, ARHGAP20, ARHGAP29, ARHGDIA, ARHGEF9, ARPC2, ARPP19, ARPP21, ARX, ASB8, ASNS, ASPH, ATAD2, ATL2, ATP13A2, ATP1A1, ATP1B1, ATP2A2, ATP2B1, ATP2B2, ATP2B3, ATP6V1A, ATP6V1B2, AZIN1, B3GAT2, B4GALT6, BAIAP2, BASP1, BCL11A, BDNF, BEX3, BHLHE40, BLOC1S2, BLOC1S6, BLTP3B, BLVRB, BOLA3, BRINP2, BRPF3, BSCL2, BSPRY, BTBD3, BTBD8, BTC, BUB3, BZW1, C1D, C1QL3, C1orf115, C2CD2L, C2orf80, C3orf18, CA11, CABP1, CACNB1, CACNB3, CACNG2, CALY, CAMK1, CAMK2A, CAMK2B, CAMK4, CAMKK1, CAMKK2, CAP2, CAPN1, CAPRIN2, CAPZA2, CARMIL3, CAVIN3, CBX6, CCDC82, CCKBR, CCNI, CD74, CD99L2, CDC40, CDC42EP5, CDK14, CDK16, CDK5, CDKL5, CDKN2D, CDO1, CDS1, CELF3, CELF4, CELSR2, CEND1, CENPV, CERK, CHAC1, CHGB, CHL1, CHMP1A, CHMP3, CHN1, CHPF, CHRNA2, CIB2, CIPC, CISD3, CITED1, CKAP4, CKB, CLIP1, CLIP3, CLSTN1, CLSTN2, CLSTN3, CLTC, CLVS1, CMBL, CMIP, CMYA5, CNNM1, CNRIP1, CNTNAP4, COCH, COPS7A, CORO1A, CORT, CPE, CPLX2, CPNE4, CPNE5, CPNE7, CREG2, CRHBP, CRMP1, CRYBB2, CRYM, CSPG5, CTSB, CXXC4, CYB561, CYFIP2, CYRIA, CYSTM1, DAAM1, DACH1, DACT2, DAGLA, DAGLB, DCK, DDX3X, DGAT2, DIPK1B, DIRAS2, DKK1, DKK3, DLGAP4, DLX1, DMXL2, DNM1, DNPH1, DNTT, DPF1, DSEL, DSTN, DUSP1, DUSP6, DUSP8, DYNC1I1, ECM1, EEF1A2, EFHD2, EFR3A, EGR1, EGR3, EGR4, EIF4G1, ELMOD1, ELOVL4, EMC9, EMX1, EN1, ENC1, ENDOG, ENO2, ENSA, ENTPD4, EPB41, EPB41L4B, EPHA10, EPHX4, ERLEC1, ESRRA, ESRRG, ETFB, ETS2, EXTL2, F12, FABP3, FAIM2, FAM171B, FAM3C, FAM81A, FBXL15, FBXW7, FEM1B, FEZF2, FFAR4, FGF13, FHL1, FHL2, FMNL3, FNDC5, FOS, FSTL5, GABBR1, GABBR2, GABRA1, GABRA3, GABRA4, GABRD, GABRG2, GAD1, GAD2, GADD45B, GASK1B, GDAP1, GDI1, GET1, GFRA2, GGNBP2, GJD2, GLRB, GLS, GNAZ, GOLPH3L, GOT1, GPD1L, GPI, GPM6A, GPR137, GPR176, GPR22, GPRASP1, GPS1, GPX4, GRB2, GRIA3, GRIA4, GRINA, GRK2, GRK3, GSG1L, GUCY1A1, GUCY1B1, H2AZ1, HAPLN4, HAPSTR1, HARS1, HBQ1, HECA, HIVEP2, HK1, HLF, HPRT1, HRH3, HS3ST2, HSPA12A, HTR1B, HTR2A, HTR2C, HTR5A, ICA1, ICAM5, ID2, IGFBP4, IGIP, IGSF1, IMPACT, IPCEF1, IPO7, IQSEC1, IQSEC2, IQSEC3, IRAG1, IRGQ, ISOC1, ITGB1, ITM2C, JAKMIP1, KBTBD2, KCNA2, KCNC1, KCNC2, KCNC3, KCNC4, KCNIP2, KCNK12, KCNK3, KCNK4, KCTD17, KIAA0513, KIF5A, KIF5B, KIFAP3, KLC1, KLF10, KLF9, KLHDC3, KLHDC9, KLHL23, KLHL26, KNDC1, KRT17, L1CAM, LAMP5, LBH, LGI1, LGI2, LHX2, LIMK1, LIN7B, LINGO1, LMO3, LMO4, LMO7, LMTK2, LONRF1, LPL, LRIF1, LRP3, LRRC4, LRRC49, LRRK2, LRWD1, LUZP1, LY6H, LYPD6B, LYSMD2, LYSMD4, LZTS1, LZTS3, MAF, MAGED1, MAL2, MAOB, MAP1A, MAP1B, MAP2, MAP7D2, MAP9, MARCKS, MAST1, MATK, MCF2, MCTP1, MDH2, MECP2, MED10, MEF2A, MEF2C, MEIS3, METTL9, MFN2, MICAL2, MIDN, MKX, MMD, MME, MMP17, MN1, MOXD1, MPP1, MPP7, MRAS, MRPS16, MRTFB, MSL3, MTCH1, MTMR14, MTPN, MYF6, MYH10, MYT1L, MZT1, NAMPT, NAPA, NCALD, NCDN, NCEH1, NCK2, NDFIP2, NDST4, NDUFAF4, NDUFS3, NECAB3, NECTIN3, NEFH, NEFL, NEFM, NELL2, NEU4, NEUROD6, NFYC, NGEF, NIPAL2, NLE1, NMT2, NPEPPS, NPTX1, NPTXR, NPY, NR1D2, NR1H2, NR2F1, NR4A2, NRCAM, NRGN, NRIP1, NRIP3, NRN1, NRXN2, NSD2, NSF, NSG2, NUAK1, NUDT16, NXPH3, NYAP1, OAT, ODC1, OGA, OLFM1, OPN3, OPRK1, OPRL1, OTUB1, OXR1, PACSIN1, PAFAH1B3, PAK1, PAM, PATJ, PCDH8, PCLO, PCP4, PCSK1, PCSK1N, PCSK2, PCYT1A, PDE12, PDE1A, PDE7B, PDGFB, PDLIM7, PDP1, PDYN, PEG3, PENK, PER1, PFKP, PGBDF, PGM1, PHF10, PHF24, PHYHIP, PIANP, PIK3R1, PINK1, PIP4K2B, PKIA, PKIG, PLEK, PLEKHJ1, PLK2, PLPPR4, PLPPR5, PNKD, PNPLA7, POU3F1, PPARGC1A, PPP1R1B, PPP1R35, PPP1R9B, PPP2CB, PPP2R5D, PPP3CB, PPTC7, PRDM2, PRDM8, PRKAR1A, PRKCB, PRKCG, PRPF19, PRRT2, PSMD2, PSMD6, PSTPIP1, PTGES2, PTGFRN, PTGS1, PTK2B, PTPN5, PTPRN, PUS7L, PVALB, PXYLP1, QPCT, RAB14, RAB15, RAB18, RAB39B, RAB6A, RANBP2, RAP1GAP2, RAPGEFL1, RASGEF1A, RASGRF1, RASGRP2, RBBP7, RBFOX3, RBM24, REEP2, RETREG2, RGS14, RGS4, RGS7BP, RGS9, RIMBP2, RIMS4, RND1, RNF11, RNF128, RNF145, RNF185, RNF34, RNF44, RNF6, RNMT, RPH3A, RTN2, RTN3, RTN4R, RTN4RL2, RUNDC3A, RUSC1, RWDD2A, SACS, SATB1, SATB2, SBK1, SCAMP5, SCG3, SCGN, SCN1A, SCN1B, SCN2A, SCN2B, SCN9A, SCRT1, SEC23A, SEMA6B, SEMA7A, SERINC1, SERTAD1, SETD6, SFXN3, SGPP2, SH2D5, SH3GL2, SHOX2, SIX3, SLBP, SLC12A5, SLC16A11, SLC20A1, SLC24A3, SLC25A12, SLC25A14, SLC25A22, SLC25A4, SLC25A46, SLC30A1, SLC30A6, SLC32A1, SLC34A3, SLC35H1, SLC36A1, SLC38A11, SLC39A10, SLC4A10, SLC5A7, SLC60A1, SLC6A15, SLC6A17, SLC9A6, SLITRK4, SMAD1, SMARCA1, SMG8, SMS, SMYD2, SNAP25, SNCG, SNX10, SOCS2, SORL1, SPARCL1, SPEG, SST, SSX2IP, ST6GALNAC6, ST8SIA3, STAC2, STAMBPL1, STARD10, STEAP2, STRBP, STUM, STX6, STXBP1, STYK1, SUCLA2, SV2A, SV2C, SYBU, SYN1, SYN2, SYNPO, SYNPR, SYP, SYT1, SYT13, SYT2, SYT4, SYT5, TAFA2, TAGLN3, TAMALIN, TARBP2, TBL1X, TBR1, TCEAL5, TGFB2, TGFBR3L, THRB, THY1, TIPRL, TLCD3B, TMEM130, TMEM132A, TMEM151B, TMEM200C, TMEM25, TMEM255B, TMEM35A, TMEM47, TMEM59L, TMEM91, TMIE, TOMM34, TPD52L1, TPM1, TRERF1, TRIB2, TRIM21, TRIM46, TRMU, TSC22D1, TSLIG3A, TSPAN13, TTC3, TTC9, TTC9B, TTYH3, TUBA4A, TUBA8, TUBB, TUSC3, TXN2, UAP1, UBA1, UBALD1, UBE2I, UBE2J1, UBE2Q1, UBQLN4, UNC80, UQCRC1, USF2, USP11, USP5, USP7, VAMP4, VAT1L, VIP, VIPR2, VPS18, VSNL1, VSTM2A, VSTM2L, WDR47, WDR74, WDR82, WIPF3, WNT7A, WSB2, YJEFN3, YPEL4, YPEL5, YWHAB, YWHAG, ZBTB11, ZBTB7A, ZC2HC1A, ZDHHC23, ZFAND5, ZFPM1, ZIC1, ZMYND11, ZMYND19, ZNF248, ZNF365, ZNF385A, ZNF503, ZNF711, ZNRF3

Column: 41467_2022_33140_MOESM5_ESM.xlsx-322320_3_data_set_6842449_rh6lh-OLI_Knn_m7
Caption: segregation, we identified pathways that are differentially weighted in each microglia subtype using gene module**2**  Supplementary Data 2
Genes (478): AAMP, ABTB1, ACBD3, ACOD1, ACSL3, ACTA1, ACTR1B, ADGRV1, ADIRF, ADISSP, ADRA1B, AHRR, AHSA1, AK1, AKIP1, ALDH9A1, ALKBH7, ANAPC11, ANXA2, AP3S1, APEH, APOE, APOLD1, APRT, ARF5, ARHGDIG, ARPC5, ASAH1, ATF4, ATP5F1C, ATP5F1D, ATP5IF1, ATP5MC1, ATP5PB, ATP6AP2, ATP6V1F, ATP6V1G1, AURKAIP1, B3GLCT, BAG1, BEX5, BMAL2, BNIP3, BOLA1, BRI3, BTF3, BTG3, C12orf76, C1orf174, C8orf88, CADM3, CADM4, CALB1, CALCA, CALM2, CALM3, CAMK2N1, CAMLG, CARD6, CBLN4, CCDC112, CCDC124, CCDC127, CCDC136, CCDC32, CCDC85B, CCDC9, CCT7, CCT8, CD69, CDADC1, CDC14B, CDK5RAP3, CDKN3, CEP15, CFAP36, CHCHD1, CHMP2A, CHMP5, CIAO2B, CIRBP, CISD1, CIT, CLEC11A, CLEC2L, CLPP, CLSPN, CLTA, CLU, CNPPD1, COL4A6, COMTD1, COPS6, COPS7B, COPS8, COX5B, COX7A2, COX7A2L, COX7B, COX8A, CRH, CSNK2B, CTNNA1, CTR9, CTSL, CUEDC2, CWC15, CXADR, CXCL14, CYB5R1, CYC1, CYP1A1, CYP2J2, DDAH1, DDX24, DHX40, DMAC1, DMAP1, DNAJB6, DNAJC24, DOCK11, DPCD, DRAP1, DUSP14, EAPP, EBP, EEF1E1, EEF1G, EEF2, EFHC1, EIF1, EIF1B, EIF3G, EIF3K, ELOC, ELOF1, EML4, ENPP5, EPN3, ERGIC1, ERLIN1, ERP29, F11R, FABP5, FAM20C, FAM241B, FAU, FBLL1, FEM1C, FGF10, FKBP2, FKBP3, FLNA, FLT1, FMC1, GADD45GIP1, GAP43, GBX2, GCC2, GDI2, GJB2, GNAS, GPR107, GRIN1, GRIPAP1, GSTA4, GTF2E1, GUK1, GVQW3, HACD3, HBB, HDIP1, HNRNPA0, HNRNPH2, HOOK3, HRAS, HSP90AA1, HSPA9, HSPH1, HTATIP2, IDH3B, IDH3G, IFI27L2, IFNGR1, IFT22, IFT57, IGFBP2, IMP4, ING2, INKA1, INTS2, ITIH3, JHY, KIF9, KIT, LAMB4, LCMT1, LCP1, LEPROTL1, LHFPL4, LHX9, LIN7C, LLPH, LMNA, LMO1, LRRC66, LSM5, LTF, MAP1LC3A, MEA1, MED21, METTL26, MGME1, MGST3, MIGA2, MOAP1, MPG, MPHOSPH10, MRI1, MRPL14, MRPL17, MRPL3, MRPL32, MRPL40, MRPL41, MRPL51, MRPL53, MRPL55, MRPS21, MRPS34, MSTO1, MT3, MTA3, MTDH, MYG1, MYL12B, MYO1B, NAA10, NAA38, NAP1L2, NAP1L3, NCAN, NDUFA12, NDUFA13, NDUFA2, NDUFA3, NDUFA6, NDUFA8, NDUFAF3, NDUFB11, NDUFB2, NDUFB3, NDUFB5, NDUFB7, NDUFB9, NDUFS5, NDUFS6, NDUFS8, NDUFV1, NDUFV2, NEIL3, NICOL1, NME1-NME2, NQO1, NQO2, NR2F2, NTNG1, NUCLEOLIN, NUDC, NUDT14, OAZ1, OCIAD2, OGFRL1, OPRM1, OTOS, OXLD1, P4HTM, PACS1, PAK4, PCNA, PCNX4, PDZD11, PEX39, PFDN6, PGRMC2, PHAX, PHB1, PHPT1, PHYH, PIBF1, PJA2, PLEKHH3, POLE4, PPOX, PPT1, PRDX1, PRDX2, PRDX6, PRPF31, PRPF4, PRXL2A, PSMA1, PSMA4, PSMA7, PSMB1, PSMB10, PSMB2, PSMB3, PSMB4, PSMB5, PSMB6, PSMC3, PSMC5, PSMD10, PSMD7, PSMD8, PTGIR, PTHLH, PTN, PTPN23, PTPN3, PTPRC, PTTG1, PUF60, PURA, PXDNL, PYURF, RAB10, RAB23, RAB2A, RAB5IF, RABAC1, RBPMS2, RDH5, REX1BD, RGS16, RGS8, RNASEH2C, RNF123, RNF208, RNF8, ROMO1, RPGRIP1, RPL10A, RPL11, RPL18A, RPL23, RPL27, RPL28, RPL31, RPL35, RPL35A, RPL36AL, RPL38, RPL8, RPL9, RPLP0, RPLP1, RPLP2, RPS11, RPS13, RPS15, RPS16, RPS18, RPS23, RPS25, RPS28, RPS3, RPS5, RPS6KA6, RTP4, S100A12, S100A13, S100A2, S100A8, S100A9, SAC3D1, SALL2, SAT1, SBDS, SCAND1, SCG2, SCG5, SCPEP1, SDF2, SDHD, SDR16C5, SEC11C, SEC61G, SELENOM, SERF2, SERGEF, SGF29, SIRPA, SKIC8, SLC22A17, SLC25A11, SLC25A27, SLC25A3, SLC2A8, SLC30A8, SLC39A12, SLC6A1, SLC6A7, SMARCA5, SMO, SNN, SNRPD1, SNX3, SOD1, SPACA9, SPRYD3, SREK1IP1, SRP14, SRR, SSB, STIP1, STK33, STMN2, STOML2, STRAP, STUB1, SYF2, SYT17, TCEAL2, TCF25, TCF7L2, TERF2IP, THOC3, TIMP2, TKT, TM2D3, TMEM160, TMEM165, TMEM201, TMEM202, TMEM205, TMEM63C, TMEM9, TOMM20, TPGS1, TRABD, TRAPPC3, TRAPPC4, TSEN34, TSPAN2, TSPAN4, TSPO, TSPYL4, TSTD1, TUBB2A, TUBB4B, TUFM, UBB, UBE2S, UBL5, UBXN1, UGCG, UQCRB, UQCRQ, VDAC1, VDAC3, VMA22, VMO1, VPS28, VWC2, XRCC5, YWHAH, YY1, ZBTB1, ZC3H15, ZFHX3, ZFTRAF1, ZNF428, ZNF592, ZNF593, ZNF622, ZNF627
